Paper: PMC11156867 (part 5 of 5)
Gene lists read by software from the paper's tables and supplementary files (Rummagene). Names were converted to human gene symbols, whatever the organism studied; row order is not kept.

Column: 41467_2024_48491_MOESM6_ESM.xlsx-Figure_S6e-Comparative_analysis_of_OD_and_VS_cell_types_SSC_related_to_Supplementary_Figure_6
Genes (2083): SUPT16H, ZNG1A, KIF21A, SELENOH, HLA-E, CNN3, COX14, TJP1, PRSS36, NUCKS1, PDLIM4, MNAT1, HOOK1, SLC33A2, JUNB, PLP1, ZFHX4, RBM4, NF1, MIA, IGFBP7, LAMTOR1, SLPI, RNF7, KRTCAP2, SLC1A5, EAPP, ABL2, PEPD, MESD, GTF2E2, DDX3Y, TST, YWHAB, NFIX, IGDCC3, SLC25A29, DDX17, PIM3, NIPAL3, NIPSNAP2, FUNDC2, NCKAP5, SMG6, USH1C, TMEM9B, VPS51, S100A4, CTDSPL, ADGRG2, TMEM100, PEA15, LUC7L3, SYNCRIP, DNPH1, TMPRSS6, ACTR1B, PAQR4, ZFAND2A, TMEM160, LYRM9, HDAC5, PER2, YWHAZ, SEC11A, AK2, RRBP1, LSM4, FAM174A, ARF5, C6orf89, RABAC1, TLN1, S100A1, RPS13, IVD, GLT8D1, CCDC28B, NUPR2, HAPSTR1, SHC4, SERPINA3, SNRPG, MYCBP2, SEC61G, UPP1, MSH3, RPL35A, ARPC1A, HSPA1A, HNRNPA2B1, ENO2, APPL1, RPL26, DHRS7B, TRIP11, VPS28, SDF2, UBE2B, MT-ND1, NCOA7, ARPC2, ARID4B, POP5, LGR6, MRPL15, LMO4, SEPTIN9, TTC17, ATP6AP1, RPL36, TRIM8, NFIB, NMB, TFAM, CDC42EP4, HSD11B1L, GCLC, LRP10, AKIRIN2, IFNGR2, PHC1, SEPTIN7, ATP5MK, NGRN, CLDND1, GALNT1, MVK, ISG20, ALDH1B1, BTG3, BIRC6, CHADL, HSD17B4, CCN1, DIPK1C, ECHDC3, EDNRB, PLD3, RPN2, APLP2, DYNC1I2, NDUFS2, SLC25A11, CHORDC1, LRRTM1, MT1F, DNAAF4, RIC3, ATP5F1D, TALDO1, MRPL11, TIMP1, FGF20, SOCS3, CAVIN3, TUSC3, SELENOP, ARFGAP2, SPACA6, POLR3GL, ZDHHC2, RASD1, STMN1, PSMD8, CLIC4, TMEM175, KRR1, IER5, SPINT2, TSR3, DAPK1, PIK3R1, TNFRSF1A, NDUFAF2, SORCS1, HSPB1, FNDC4, HMG20B, PIP4P2, MXRA7, CEBPG, CYB561D2, TMX4, RBM25, PPP1R3C, SPRING1, SELENOK, NFE2L1, FBP1, FAIM, ARPC3, EBF3, CDC40, ZMAT1, MYO9B, S100A2, SOX8, PUS7L, PSMC5, CXADR, FXYD6, MT2A, MID1IP1, YBX1, TGOLN2, C1D, AKTIP, LTBP3, CUEDC2, TCEAL7, GRB10, FAXDC2, TLE3, SMIM10, UVRAG, SMIM10L1, CHCHD10, PXDNL, SPTBN1, RASSF4, C15orf40, ZNF506, ECRG4, STX3, KRT19, BSG, CNTN1, FAM120AOS, PPFIA1, RPL17, PSMF1, RGS3, SLC34A2, RBM7, TM7SF2, CLDN4, RPS3A, TRAPPC2L, RPS26, TRDN, PPP2CA, DSTN, XBP1, TZMP1, PPP1R10, MINDY3, VPS4B, MFSD2A, HSPA8, CHMP1B, UBE2E2, PABPN1, SIAH2, SPOCK1, CLEC18B, PRKAG2, MAPRE3, PDE4D, SIVA1, DYNC1LI2, CDKN1A, NUCB2, EIF4A2, MT-ATP6, UBE2D3, ITGA8, HMGN5, RPL37A, SNRNP27, ADM, P4HA1, PAK1, TBC1D5, CFAP68, CADM1, OGFR, RCBTB1, ACTN4, CEMIP2, NDUFB11, KCMF1, BHLHE40, EFS, LNPK, H1-2, PCBP1, TSC22D1, CBX5, COMMD4, PTPN13, LDOC1, HNRNPR, ID2, HES4, RBM8A, COPS7A, CCNL1, HBEGF, TNFRSF19, SLC12A2, FGF2, GAS2, ACAP2, DCXR, FRA10AC1, SMPX, NUPR1, DYNLT2B, NR2F2, IRF7, TUFM, NDUFB8, S100A10, HPF1, SREBF1, H3-3A, CD46, MRPS34, EIF3K, SLC2A3, TSEN34, CDC42EP1, PPP1R15A, ENAH, TMT1A, EID1, KHDRBS1, TPR, COBLL1, EFEMP1, PRXL2A, NUDT16L1, SOX9, IDH3A, SMARCD2, PRH1, EMC3, CYP4V2, EIF2AK2, DIMT1, TMEM128, TULP4, DYNLL2, ABHD14A, AQP4, HLA-B, EDF1, VEGFA, ZFP36L2, CNOT2, UBXN1, ALDH1A1, SERP1, BUD23, HEY2, HSPA6, ATRN, MMAB, PPP2R2B, ALKBH7, MAP3K20, CALU, MIDN, RAET1L, BRD2, PXMP2, FASTK, ATP6V0E2, ITPRID2, BAG1, LURAP1L, PDK4, MAD2L2, EMP3, ZC3H14, NTMT1, TMEM255B, TFDP2, PCMTD2, NAA38, PTMS, RAB13, STOX1, CHCHD1, RPF2, EIF1AY, FTH1, NEDD8, PSMB1, POMGNT1, MAP1B, ANKS1B, NDUFAF8, RARA, LMAN2, RNF183, MRPL57, HNRNPU, HNRNPM, CKLF, LSM10, SMOC1, MYDGF, CCDC25, UPF3A, FMO5, HACD3, SLC38A2, CDK19, YIF1A, NSL1, BTG2, FEZ2, FLNA, DDIT3, TMEM51, RNFT1, STK25, NFIC, CTSH, GSTM3, GCSH, SMIM7, DNER, SF3B2, MAP2K3, ZNF385A, CLK3, TMED9, IRAK4, NR2F1, TPM4, IDH1, SLC37A4, STIM2, IST1, NDUFS7, LEMD1, B4GALNT1, INAFM1, KAZALD1, BTG1, RLF, UACA, SEC11C, GSN, NPTX2, MAOA, PARK7, VEGFB, DNAJB12, CD99, AMER2, DYNC1H1, RER1, DAD1, CIB1, NKAP, SH3BGRL, TNFSF12, TMED8, NRIP3, KBTBD11, C8orf76, RNF187, ANKRD37, SALL2, RBM3, RSRC2, ATXN10, WSCD2, RPL34, PAPOLA, ACTB, HDHD3, IFT88, ARL4D, ATP5F1E, HES5, REXO2, PSMA2, OBSL1, EFEMP2, TPT1, NMT1, DNAJC8, RGS16, ATF4, TTC8, MTSS1, CREB5, VCP, REST, ATMIN, NDUFA7, OSMR, SFRP2, CAT, MECR, RPS10, EEF1G, CHPT1, SAT1, ATP5ME, INO80, WBP1L, DBP, TPD52, DDX1, CCDC88C, PAK2, RNF24, AKR1A1, SMAP1, HSD17B12, SULT1C4, MORN2, MTPN, ZSWIM7, CCT4, ARL4C, RSL24D1, COPS2, GRB14, MPC1, SLC9A2, PSMD1, ZC3H15, ATP5F1C, ARHGAP21, HNRNPC, USP2, STOM, PFN2, SCD5, RTRAF, ENSA, RNASET2, MYLIP, ALDH6A1, BGLAP, NCMAP, TSPAN3, GLRX2, AKAP17A, RND2, EIF2AK1, DLGAP4, COLGALT2, TRAPPC5, EBAG9, WDR83OS, SFT2D1, SEM1, SPARCL1, DBNL, R3HCC1, MRPL21, GATA3, CEBPB, CNPY2, SEPTIN11, CBX6, FAM162A, RAB11FIP3, DNAJB9, MPV17L, EMC7, DOCK5, MIMS1, SSX2IP, PLEKHJ1, ISL1, PLAAT3, PMEL, PURA, AHCYL2, TECR, NCOA1, HSP90AB1, SULF1, DUSP5, SETX, TRA2B, MICOS10, DDAH2, USP9Y, NFE2L2, RIF1, AOPEP, COL27A1, ZMYM4, BEX5, SLC25A45, INTS10, HYOU1, ANTKMT, CA14, ARL5A, H2AZ1, TMX2, BCKDHB, MPG, WBP2, MED21, DCLK1, FMC1, NAXE, PGAM1, NME1, BCL10, EIF1B, MBTPS1, VMP1, ARID5A, NASP, OSCP1, PUF60, GASK1A, SLC35E3, NBN, RPS27L, RO60, RPL36A, NRCAM, PEX10, GSTK1, ITPR2, MYL12B, SOX11, UFD1, TM4SF1, ZNF292, LRPAP1, CST3, OS9, LCN2, PGD, RPS8, USF2, KCNJ10, TRMT112, C9orf78, NPEPL1, SRPK2, ATF3, IFI6, MRPL20, ITFG1, XPA, EPB41L4B, ANAPC15, TMSB4X, PSMC4, DDX39B, TMED4, SORL1, DDX6, RPS27, PRPF8, RFLNB, TCTN1, ACADM, CAP1, SDCBP, SPTSSA, TOB2, AFDN, TMEM74B, SERPING1, BTBD7, ADGRG1, TLE1, PIGR, AGT, KLF3, SEC61A1, P4HA2, SEC63, CORO1C, MSI2, GLMP, C1QBP, SH3BGR, CHMP4C, PPP4C, GANAB, PHLDA1, CLDN14, S100B, SRRM1, CYCS, CHST6, TMA7, TSPYL2, DECR1, UBL3, NRBF2, DNAJC3, ARID1A, SOBP, UBTF, GTF2H5, FNIP1, NUP37, TRIP10, COL9A1, SUZ12, ZNF652, QKI, RPP21, SNX3, PRPF6, INSR, EYA1, C19orf53, DYNC2I1, CALHM6, ZNF208, H4C3, RPAP2, ACTG1, RYK, KIAA1191, MT-ND2, THOC2, AGR2, MEIS2, VAMP2, UAP1, POLR1D, AP2B1, SPRY1, MICU2, CLIP1, FAM107A, CDC42EP3, F11R, C8orf82, MORF4L1, RAB5C, COL9A2, SDF4, RIT1, EIF1, PTN, NBEAL1, TENM3, TMEM126A, IRF6, OTOL1, GRB7, ZMYND8, EGFR, PGM5, FBXO9, PSMD4, GALNT2, PTPN11, VPS25, NAGLU, PCSK1N, NR1D1, PSMD13, ELP5, TMEM79, SETD9, STK33, COPZ1, BSCL2, WDR33, NQO2, COL9A3, BRIP1, ARF6, NECTIN4, YBX3, RCN2, SF1, TP53I3, NEBL, TIMM10, MACROH2A1, TMPRSS5, MT-CO2, PFDN4, ERLEC1, TM9SF2, SRP72, GOLT1B, DUSP2, KCNQ3, PRSS23, MAPRE1, DHRS12, GPC6, REPIN1, DMAP1, RASEF, PON2, TMBIM1, CA8, RORB, MX1, CDC14A, RHOU, NAE1, JMJD8, RGS2, MRPL43, ODF2L, TTC3, ANKRD49, PRTFDC1, THAP5, AVPI1, ZNF106, RPL36AL, CFDP1, GOLM2, INTS6, ABCC8, SEMA6A, TSPO, OAZ1, G0S2, CHP1, OXLD1, AGL, MPHOSPH6, GADD45G, ENHO, SLCO1A2, PLCG2, PDIA3, CCT3, HILPDA, PELO, CTNNAL1, ERBB3, PRKCSH, MIA3, BAZ2B, TMBIM4, ATP5F1A, TRAPPC12, RPA2, DCTN1, ASXL3, GPAA1, STK17A, DPP7, WBP1, SCD, CCDC68, MED31, HNRNPA1, OGFOD3, PHPT1, LRRC59, YWHAE, DDX46, EGR1, PEBP1, TXNDC5, CCNG1, LYSET, WNK1, GSTZ1, MPPED2, DYNLL1, CTSF, MTHFS, WDR73, MDH1, FNDC3A, CAPN1, DHRS7, KCNK1, MOCS2, SDAD1, PTP4A2, ERO1A, SUPT4H1, DKK3, FAM53C, STAU1, SPAG7, PTTG1IP, TOP2B, TMED3, EIF3J, DNAJC1, SMC3, CCDC47, CHID1, ARV1, SIPA1L1, TAC3, CCDC85C, RBP7, MAPKBP1, DOCK1, C17orf67, MAP1LC3A, RELL1, C1orf54, SCUBE3, CCPG1, USP16, EPB41, TPGS1, ARC, PLEKHA3, HP1BP3, GDE1, PRDX1, SLC16A3, CLSTN1, OC90, SERINC2, TMEM134, RNF114, PEBP4, ARRDC3, GADD45A, CHCHD7, USP8, HLTF, FOSL1, RPS21, TSKU, CLCN3, EIF6, EEF1B2, NFIL3, AKNAD1, COPRS, COQ10B, MICU3, PHYHD1, TSC2, H2AJ, OTOG, SPOCD1, VPS35, DUSP1, TMEM47, TMEM87A, ADIRF, TSPAN14, PCM1, HRCT1, TLE4, TSPAN8, SOD1, RPL3, MEGF10, HACL2, CIRBP, PSMB4, LGALS3BP, MYL12A, NDUFS3, SMARCB1, SLC7A8, CHD9, MAP1LC3B, RPL4, JMJD6, UQCRB, GDAP1, DGCR6L, DNASE2, SSB, TECTA, TTC32, IRS2, KLF9, RPS4X, HADHA, RBM43, RGN, LAMP1, CMYA5, SALL1, POLR2K, PHKB, FDFT1, USP34, AKAP8L, CAPZB, LONRF2, AASS, TNPO1, FAM181B, RTF1, CMPK1, AP1S1, TET1, SMS, DDRGK1, MACF1, ISCU, NAA10, KIF2A, CKS1B, OSBPL11, AGGF1, FAM120A, PEX5L, TBPL1, MYL9, PGK1, RPL8, HSBP1L1, TM2D1, POU3F3, CDK2AP1, PROSER2, NDUFB1, LDHA, FEM1C, RORC, RPS2, GNPDA1, CEP41, ELF3, CHI3L1, RABIF, PLEKHB1, CNP, ZNF428, SIAH1, EBNA1BP2, MT1X, ATRAID, SCAF11, OTOA, SENP6, COX7A2, OSBPL3, TOMM6, HNRNPD, PPP1R12A, FRMD4A, CCDC186, RPL22L1, HSPA5, GLUL, PSME2, ST3GAL6, S100A6, SRP14, TLE5, ZNF836, TMEM230, ENOSF1, AUTS2, IER5L, ETNK1, RPS24, MSRB3, MAPK10, MAFF, FAT1, TMED1, ATP2C1, DNAJB1, GEM, CKB, OGFRL1, AREG, GMPR, TARS1, SELENOS, NFIA, RND3, CDR2, TMEM205, METRN, GABARAPL1, NOXA1, GRAMD1B, STT3B, ZNF703, RPS28, IGF1R, SQSTM1, RPLP2, SS18L2, IER3, GRPEL1, TRABD2B, WASL, MRPL54, BDP1, PRKDC, CCDC159, MRPS26, REEP5, SRRM2, RPS29, RMDN1, TUG1, NEDD4L, SNAPIN, KLHL21, TPI1, NEDD9, NHERF2, DEDD2, ATP1B2, IFIT5, NDUFA2, CALML4, SFN, UBE2E3, ELOVL2, TSPAN6, DPYSL2, TUBA1B, NDUFB3, MAN2A2, B2M, KLF10, ENPP2, PTGES3, ING4, FXR1, NDFIP1, SCOC, MCCC2, TCEAL5, COL18A1, TWF1, RGCC, S100A14, UBE2S, FOXO1, LAP3, NT5DC1, FGFBP2, SPART, MAGT1, TRPV4, WEE1, CDKN1C, B4GAT1, OSGEP, DHX36, RNF213, CA11, CCDC66, HSPA4L, POLE4, ARHGAP5, GJB6, ZNF462, NDUFS5, DRC4, PTPRA, ADAMTS6, RNASEK, HMGB3, VPS13C, HSP90AA1, ATP5IF1, CLIC1, TUBA1A, MCL1, PLPP5, COMT, RXYLT1, NCK1, CYB5R1, SPSB3, PBX1, RASGEF1B, SERGEF, MSRB2, MED28, CFL2, EPS15L1, UBXN6, IFI44L, GET3, WDR18, TMSB10, PSMB6, AMD1, SLC6A8, OTOGL, GSTA4, IRF1, MT-ND4L, NSMCE1, TNRC18, TSN, PSAP, TATDN1, KREMEN1, RPL37, STK38L, SARAF, MICOS13, FTL, TIMM44, ADI1, PPP3CA, SOCS6, GLRX5, PGLS, HOOK2, TBCC, MPZL2, TNFAIP6, LIFR, CLPTM1, VDAC3, HTRA1, ZRANB2, PGP, SMIM20, DDOST, AIG1, C11orf58, PSMD2, RBM47, GPR37, PRPF40A, CLDN11, MLEC, HCCS, HUWE1, UBAC1, TIMMDC1, TECTB, SFPQ, NME2, MEGF9, P4HTM, PDCD6, ARPP19, PARP1, SNX1, LGALS3, UBXN4, PRPSAP1, TMEM220, RPS19, MIF, ITM2B, CYSTM1, SH2D4A, NAMPT, NDUFA11, PNKD, HMGN3, SULT1A1, SYNE2, PLEKHH1, LSM5, PWWP3A, AGR3, CDC5L, ALDH1L1, KHDRBS3, INSIG1, RNF115, ATP5PD, FUT8, AP3B1, ACP2, PDZD11, PTRHD1, CERS2, PINK1, ATF6B, STAG2, RRAGC, TM9SF3, IFT74, YWHAG, GAS1, BEX2, BEX3, B4GALT7, HES1, GTF2I, ETV6, TNFRSF12A, OST4, PHF3, HIP1, G3BP1, ENPP5, ARL5B, TENT5B, SNAI1, SERF2, HP, MANF, IGFBP3, GPX6, CBR1, LONP2, COL4A2, DNAJC10, SUMF1, THEM4, APH1A, PKDCC, PTPRZ1, IFI27, TXN2, HNRNPK, KIF19, NEO1, APP, FARP1, RPL35, NRDC, ARL16, ZFP36, SLC44A1, CHKB, ANAPC5, CDK2, NT5DC2, ANP32E, CAPNS1, SKIC8, FLOT1, ATP6V0C, CLDN3, NSD1, PDE4B, CHLSN, MT1E, LYPD1, SEC14L1, PTGDS, RPRM, DNAJA4, ADH5, SGTA, RPL22, SCRG1, IL1RAPL1, ZYX, HSPD1, IDH3G, NPDC1, PSMD9, TMEM147, LGALS1, NPM3, RIPK2, TCIM, PSIP1, SERTAD1, EIF1AX, CPXM2, KCNS3, ANKRD11, FRMD8, GLOD4, SHARPIN, COX17, ATP5PB, GJB2, BPTF, NEU1, GAL, RPL38, MIEN1, OAT, TMEM14C, TRAPPC1, GLO1, ULK3, CDK5RAP3, PLAT, ZCRB1, NME4, TMEM208, ZMYND11, RPS25, SMCO4, SCRN1, GLUD1, NIN, DYRK3, LDHB, BEND6, CCDC82, SORBS2, CZIB, SP5, PGM2L1, COX7C, ATXN7L3B, S100A11, MOB3B, TXNIP, STMP1, FKBP4, SELENOW, RNF130, PRSS22, CYRIB, GPBP1, JOSD1, ZNF37A, CSTB, DDX18, EFNA1, NME3, MACO1, SPARC, ALDH7A1, CD63, NCOR1, LIN7A, UTRN, DPY30, BEX1, TRIB1, CIAO2B, DEPP1, SF3B1, BORCS7, RPL30, TAF1D, RPL24, CEP350, GOLM1, CTSD, GTF2H3, NDUFS1, IER2, PSENEN, USP46, DUT, NDUFV2, EEIG1, VPS36, POLR2I, NIPBL, NACA, PTMA, SLC39A3, ELP6, EMP1, HMGB1, IFRD1, TMEM141, ARL6IP1, ARID5B, HM13, SPAST, IFITM2, PTPRF, MRPL45, IFI35, ZNF33A, AP1M2, YIPF3, HERC2, LEPROT, AURKAIP1, GDF11, ARLN, KIF5C, TMEM106B, CSAD, GNG10, TUBB4B, ARHGAP35, CRELD2, ARL6IP5, LMNA, APRT, RPL19, PRLH, SCP2, NXT1, RTN1, SOX6, LHFPL6, ZBTB16, NUB1, GAD1, KCNJ16, BCL7A, PLPP2, CTHRC1, RIPK4, ETFB, NR4A1, H2AC6, TNRC6B, MT-CO3, APEX1, DNAJC15, PFKFB3, REG1A, AKAP9, TRAPPC6A, THUMPD1, GATD3, TIMM13, NDUFS6, MARCKSL1, ATP6V0D1, PAQR6, TMBIM6, MAGED2, COL11A1, NDUFC2, EMC10, LYAR, GSS, SAA2, SESN3, POLDIP3, MAL, ZBTB8A, TEX264, DMTN, DUSP23, MT-ND3, SLTM, KLF6, BOLA3, PTP4A1, POLR2J, SAA1, XRCC5, CDC42SE1, MPHOSPH9, MED4, TMEM106C, FUS, UROD, PLEKHO1, TIMP3, LACTB2, MRPS28, CD24, METTL25B, EIF2S2, EYA4, TM4SF18, CHST10, WDR45B, SLC19A2, F3, GOPC, ACYP2, RPL12, PSMB7, CLK1, EIF3L, GALNT11, TSC22D4, NSD3, TLK1, URM1, PIGM, KCNH3, SPHK1, SSBP1, ZFP36L1, ABLIM1, ROBO1, TNFSF10, CACYBP, TTC14, KIF1B, SUN1, MAP3K13, DDB1, EIF4A3, SLC44A2, MTDH, EXOC7, WWTR1, S100A16, ALKBH5, HNRNPF, MRPL4, IFITM3, HK1, ECHS1, GCC2, HTATSF1, SMDT1, GTF2B, TMEM59, ZFYVE21, PSMA7, FKBP1A, PHF14, TES, SPPL2B, VCPKMT, ATP1B1, NR2F6, PPFIBP1, SMG5, TMEM18, MAFK, ILF3, CARMIL1, VAPA, DPYSL3, MTUS1, TNFAIP3, AKR1C2, APBB2, C18orf32, MALSU1, RGS4, TMEM238, PLA2G7, C11orf96, TMEM219, SERTAD2, ATP10B, BRICD5, GALNT10, MAEA, SLC25A13, BLTP1, RPL11, KRTCAP3, OSGIN2, GALNT6, SMIM30, THRAP3, RAB11B, CPE, DNAJB4, ARHGAP26, STUB1, TPM1, FBXW4, RBBP9, VSIG10, VAT1, PPP1R9A, NDUFA3, EFCAB14, PMPCB, KDELR1, RASSF6, XRCC1, TTC19, TEX261, HSP90B1, PSMC3, RBBP7, NAA20, CANX, ZKSCAN1, PPP1R14B, U2SURP, TAGLN2, SPCS1, C12orf75, CYLD, HINT2, NDRG1, TSFM, ARF4, TRPM3, TKT, INTU, PCYOX1, ARHGAP32, DRAM2, GADD45B, GALNT3, ATP2A2, CFAP298, TRIM47, FAM89A, NDUFA10, MSMO1, INPP5F, CISD1, E2F4, BCLAF1, NUCLEOLIN, ALG5, MTMR11, PRKAB2, CDH2, PRRC2C, FBXO32, TSG101, EIF4E, PTPMT1, GON4L, MRPL33, PPP1CA, UQCC5, ANP32A, PRSS8, MTAP, SELENOF, TSPAN7, COX6C, RRAGD, MTCH1, KIAA0232, ATPAF1, KANK1, SLC38A10, APC, ID3, CHURC1, CMTM7, ZNHIT3, IFT38, OSBPL1A, HMGN2, BSPRY, NFYB, MRPS23, CSDE1, SVIP, ANXA7, PDAP1, HNRNPH3, ATP5PF, WDR13, PDCD6IP, B4GALT5, B3GAT3, UFC1, AKR1C3, APPL2, KAZN, TOP1, FOSL2, TMEM14B, MRPS24, MRPL16, MRPL18, CYC1, HYAL2, ATP5MC3, ZC3H12A, NDRG2, SERPINH1, PHB1, SOX21, OSBPL8, MDK, NKAIN3, BBS2, DIRAS3, MRPL14, ZBTB7A, LTBP1, TGIF1, RTCB, STOML2, DNM1L, ADD1, SRSF9, DCTN3, CALM1, RPL6, SNORC, SPATA1, PEG10, ERLIN2, GUSB, CCN2, PDE4DIP, MKNK2, FKBP3, FBXO2, MFF, NAPG, OCIAD1, IAH1, PAXX, CLU, MYLK2, CHD4, BMP7, FBXW5, PKN2, SRGAP1, FKBP2, ANXA6, TRIP12, MTA1, TMED7, FXYD3, GNPTG, DDX42, SAXO6, SFT2D2, CUX1, FKBP5, BLOC1S1, RCN1, UROS, THAP12, THNSL2, HMGB2, TEX2, SRP9, DST, COL2A1, RBP1, ORMDL1, PDLIM3, PRKCD, ANXA2, ACAT2, SOCS1, LDLR, HLA-DPB1, KIN, ATP6V1G1, EMC4, PFDN2, SRF, FLYWCH2, LARS1, CXCR4, SVBP, SYCE1L, HSPA1B, RNASEH2B, RSRP1, PSMA6, IL6ST, TUFT1, CDKN2D, PNN, TCEAL9, GAMT, IRF9, SLC9D1, GNG5, SNRNP200, MGST1, TBCA, NEU4, ZNF688, CSNK2B, LYRM2, RBIS, BBX, COX6A1, FAM228B, SNRPF, DHPS, BLVRB, ACSL3, RNF113A, TMEM245, FAM199X, ZHX3, STARD3NL, COX7A1, RBPJ, WWC1, GOLGB1, FDPS, SPATS2L, TSNAX, RFX1, ITGB8, PNRC1, SKP1, ID1, CCDC80, MAN1A2, PRCP, ZC3H13, GNAS, SRFBP1, STARD10, HK2, EGLN3, SNRPC, PPP1R18, MYO10, THUMPD3, GK5, FXYD4, OSER1, PCBP4, PMP22, TMEM50B, HMGA1, PNRC2, H1-4, MYO6, TUBA1C, EDN2, SNAPC1, CTSV, ERBB4, SLITRK6, RPL41, HHATL, CRYAB, RPS4Y1, EXOG, SNRPN, SCG5, PLK2, DDIT4L, TOMM7, CD81, SLC2A1, RAB5IF, RPS17, UQCRQ, PPIB, SMIM19, CCDC59, PEDS1, COL21A1, BNIP3L, KRT10, USF3, RPL39, RFNG, PPTC7, BLTP2, ALDOA, KLF4, NDUFA13, GFAP, SAMM50, MDH2, VEPH1, CSKMT, ZC2HC1A, RNMT, ZFR, MAL2, PLCB4, UQCC3, SLC20A1, BHLHE41, UBE3A, MRPS7, P4HB, IMPACT, TSPAN13, TSPAN31, FABP5, CABCOCO1, KNOP1, FOS, ATP5PO, SORT1, CSTPP1, ATRX, EPB41L2, TMEM117, SPG7, SLC3A2, PIGP, MT-CYB, RNF170, MPDU1, OPCML, DNAJA1, MPHOSPH8, TTYH1, MRPL47, GSDMD, SSR4, CSRNP1, CD109, SEPTIN2, KRCC1, KRT8, JPT1, CCNL2, BCAM, ROMO1, NOAZFP, TENM4, JUND, TCF4, SLC35A5, GNPTAB, FZD2, UNC50, UGP2, CEP290, S100A13, MAP9, PLA2R1, PSMA5, BAG3, KLHDC7B, TMCC2, CYP51A1, CENPV, WFDC2, RTN3, TMEM179B, ZDHHC12, TAX1BP1, FAM3C, CD74, RHOC, ZNF302, SH3BP4, HADHB, MLF2, ZNF706, NDUFB7, PPCS, NCSTN, CNBD2, HEY1, SRSF5, KAT6B, FCGRT, PMF1, SNF8, BOD1L1, DZIP3, FIBP, RAB1A, TMEM222, CMTM5, ADGRA3, MTLN, SALL3, A1BG, FH, VMO1, CHST1, BST2, NCBP3, HSPE1, ABHD17A, RPL21, GABARAP, ZFYVE16, ZFTRAF1, EFR3A, FERMT2, FOXK1, CSRP1, BCAS4, TMEM209, HIGD1A, FLCN, RFC1, SON, SPP1, HSPH1, ERGIC3, MYL6, CA2, CLNS1A, MAGEF1, CLDN9, VPS41, WASHC3, ACYP1, CRIP1, CARHSP1, BMP6
